Gene lists read by software from the paper's tables and supplementary files (Rummagene). Names were converted to human gene symbols, whatever the organism studied; row order is not kept.

Genes (5): CD33, CD44, CD70, NCAM1, TNFRSF8
Column: v1.xml-Table_1-Target

Genes (5): CD33, CD70, CLEC12A, FLT3, IL3RA
Column: v1.xml-Table_6B-Target

Paper: PMC13359886
